Paper: PMC8522911
Gene lists read by software from the paper's tables and supplementary files (Rummagene). Names were converted to human gene symbols, whatever the organism studied; row order is not kept.

Column: fcell-09-756315.nxml--Unnamed_1
Caption: agonists which are currently in clinical trials as cancer immunotherapies are mentioned in the **Table 1**  TLR-based ligands in clinical trialsTLR2TLR3TLR4TLR5TLR7TLR7/8TLR7/8/9TLR8TLR9TLR2/6/9TLR7/9
Genes (7): TLR2 TLR3 TLR4 TLR5 TLR7 TLR8 TLR9
